Paper: PMC12065323
Source: Rummagene, which extracts columns of genes from supplementary tables. Genes are given as human symbols even where the study used another organism, and not in the table's order.

Column: 12933_2025_2746_MOESM2_ESM.xls-Table_S11-Table_S11_Genes_related_to_GDM_and_key_metabolite_pathways
Genes (19): CTIF, CYP2C9, CDKN2B, CDKN2A, CDH18, IRS1, CAPN10, ABCC8, PTGIS, SYNPR, KCNQ1, HKDC1, IGF2BP2, MTNR1B, TCF7L2, CDKAL1, NOS1AP, KCNJ11, PPARG

Column: 12933_2025_2746_MOESM2_ESM.xls-Table_S11-Unnamed_1
Genes (30): HOGA1, GLDC, HAO2, MMUT, SHMT2, ACAT2, MCEE, ACSS2, CS, AFMID, ACO1, PCCA, DLD, GLYCTK, AGXT, ACAT1, PGP, SHMT1, GCSH, ACO2, ACSS1, GRHPR, GLUL, HYI, CAT, MDH2, AMT, PCCB, MDH1, HAO1

Column: 12933_2025_2746_MOESM2_ESM.xls-Table_S11-Unnamed_2
Genes (63): TMLHE, AADAT, SETD1A, SETMAR, BBOX1, SMYD3, PRDM9, SETD2, PRDM2, NSD3, ALDH1B1, KMT2D, COLGALT1, HYKK, ECHS1, SUV39H2, CAMKMT, KMT5A, NSD1, ASH1L, PLOD3, DOT1L, EHMT1, HADHA, EZH1, KMT5C, DLD, PRDM7, SETDB1, ALDH3A2, PIPOX, ACAT1, SETDB2, PLOD1, EHMT2, SETD1B, MECOM, EZH2, GCDH, PRDM16, KMT2E, ACAT2, HADH, KMT5B, EHHADH, PHYKPL, PRDM6, NSD2, SUV39H1, AASS, SMYD2, KMT2A, SMYD1, ALDH2, PLOD2, DLST, SETD7, KMT2B, ALDH7A1, KMT2C, DHTKD1, COLGALT2, ALDH9A1

Column: 12933_2025_2746_MOESM2_ESM.xls-Table_S12-Table_S12_Proteins_interacting_with_genes_in_glyoxylate_and_dicarboxylate_metabolism_pathway_and_lysine_degradation_pathway
Genes (81): DLST, HLCS, FXN, KAT2B, MMAB, AGXT2, HMGCS2, GOT1, SARDH, SUCLA2, OXCT2, GART, ME3, PDHB, BCKDHA, OGDH, ABRAXAS2, GLUD1, TYMS, MTHFD2, EHHADH, OXCT1, MTHFD1, ME2, DLAT, IDO2, SDHA, DHFR2, ATIC, PSPH, BABAM2, DHTKD1, ECI2, MTHFR, GLS, TDO2, CPS1, IDH3B, MYBPH, HMGCL, OCA2, GOT1L1, ALDH1L2, IREB2, SIRT3, DBT, IDH2, OGDHL, GOT2, IDH3G, DHFR, IDH1, MTR, MMAA, MTHFD1L, SDHB, ACLY, PPAT, MCCC1, KMO, BABAM1, IDH3A, BRCC3, CBS, MTHFD2L, PDHA2, FH, RIPK3, GLS2, BCKDHB, LIPT1, HADHA, HMGCS1, PEX5, PDHA1, GLUD2, MCCC2, ME1, PC, KYNU, PDHX

Column: 12933_2025_2746_MOESM2_ESM.xls-Table_S12-Unnamed_1
Genes (185): HYKK, ADH1B, DHTKD1, DLST, PPARGC1A, MAOA, ACADL, PRDM16, RBBP5, PPIE, CTNNB1, CAMKMT, HDAC1, KMT2D, MEN1, PDHA2, H3-4, DNMT3B, PHYKPL, SETD2, BBOX1, KDM1A, PAGR1, PCGF2, SMYD2, SUCLG2, ADH1A, SARDH, H3-5, SETMAR, HSD17B10, PLOD2, RING1, AOC3, CREBBP, YY1, BCKDHB, COMMD3-BMI1, PDHX, RRP8, CBX3, BMI1, CBX7, MAP3K2, PLOD1, HTT, PAXIP1, KMO, ACADSB, DPY30, ADH1C, KYAT1, CTBP1, OXCT1, SETDB2, AADAT, TRAT1, NSD3, SIRT1, CBX1, H3-7, HDAC3, PCGF1, EZH2, PSIP1, EZH1, ACADS, GCDH, MLLT1, COLGALT1, EED, CEBPB, JARID2, KMT2C, KDM6A, TRIM28, DNMT3A, MECP2, PREPL, ALDH2, SMYD3, HMGCS1, HSD17B4, EHMT2, H3C1, H3C13, OGDH, HIBCH, ECI2, RBBP4, PHC1, ASH2L, SUZ12, ADH4, CHD4, IVD, MLLT3, MAOB, SETDB1, KYNU, H4C6, HMGCS2, MYC, PDHA1, EHMT1, TRIM17, PDE4A, POLR2A, SNAI1, PHF1, AEBP2, RBBP7, PIPOX, WIZ, PPARG, WDR5, SETD1B, ACOX1, DLAT, RCOR1, MORF4L1, MLLT10, EHHADH, OGDHL, SUCLG1, ALDH7A1, ZNF516, BCKDHA, UHRF1, KMT5A, PHF19, MECOM, PHF11, AR, NCOA6, ECHS1, OXCT2, NSD2, HADHA, KDM5C, SETD1A, AFF1, DNMT1, HMGCL, RNF2, PRDM9, STAT3, HADHB, CXXC1, MTF2, KMT2E, ASXL1, HADH, PDHB, DBT, SUCLA2, PLOD3, KMT2A, CBX2, TP53, BRD4, MLLT6, ACAA2, H3C12, ASH1L, HCFC1, ACOX3, WDR82, RUNX1, CBX5, HDAC2, BRD3, ATF7IP, VAV1, PRPF19, ACAA1, SUV39H1, ZNF274, H3-3B, H3C14, KMT2B, ACADVL, NCR2, CDYL, DOT1L
